Paper: PMC9641935
Gene lists read by software from the paper's tables and supplementary files (Rummagene). Names were converted to human gene symbols, whatever the organism studied; row order is not kept.

Column: 40942_2022_Article_431.nxml--Gene
Caption: GA. Variants in at least 6 complement-related genes are associated with disease, including CFH, CFHR**1**  Genes associated with GA/AMDCFHCFHR1/3CFIC2CFBC3C9
Genes (6): C2, CFH, CFB, CFI, C9, C3
